Paper: PMC5836375
Source: Rummagene, which extracts columns of genes from supplementary tables. Genes are given as human symbols even where the study used another organism, and not in the table's order.

Column: supp_RA117.000186_4744_1_supp_5332_fzj5x5.xlsx-IDs_and_Isobar-Ratios-Uniprot_Gene_Primary
Caption: Supplemental Data
Genes (2359): A1BG, A2M, A2ML1, A4GALT, AARS1, ABCE1, ABHD14A, ABHD14B, ABI1, ABI2, ABI3BP, ACAA2, ACADVL, ACBD3, ACLY, ACO1, ACO2, ACOT9, ACP3, ACTA2, ACTB, ACTBL2, ACTC1, ACTG1, ACTG2, ACTN1, ACTN2, ACTN3, ACTN4, ACTR1A, ACTR1B, ACTR2, ACTR3, ADAM10, ADAM15, ADAMDEC1, ADAMTS1, ADAMTS13, ADAMTS15, ADAMTS2, ADAMTS5, ADAMTS8, ADAMTS9, ADAMTSL1, ADAMTSL2, ADAMTSL3, ADAMTSL4, ADAMTSL5, ADD1, ADGB, ADH1B, ADH1C, ADH4, ADH5, ADIPOQ, ADK, ADRM1, AEBP1, AFM, AGR3, AGRN, AGT, AHCY, AHCYL1, AHCYL2, AHNAK, AHSA1, AHSG, AIFM1, AIP, AK1, AK3, AKAP12, AKAP9, AKNA, AKR1A1, AKR7A2, AKT1, ALB, ALDH1A1, ALDH1A2, ALDH1A3, ALDH1B1, ALDH2, ALDH3A1, ALDH7A1, ALDH9A1, ALDOA, ALMS1, ALOX12B, ALOX15, ALYREF, AMBP, ANG, ANGPT2, ANGPTL1, ANGPTL2, ANGPTL3, ANGPTL4, ANGPTL6, ANGPTL8, ANK1, ANK2, ANK3, ANKFY1, ANTXR1, ANTXR2, ANXA1, ANXA11, ANXA2, ANXA3, ANXA4, ANXA5, ANXA6, ANXA7, ANXA9, AOX1, AP1B1, AP1G1, AP1M1, AP2A1, AP2A2, AP2B1, AP2M1, AP3B1, AP3B2, AP3D1, APCS, APEH, API5, APLP1, APLP2, APMAP, APOA1, APOA2, APOA4, APOA5, APOB, APOBR, APOC1, APOC2, APOC3, APOC4, APOD, APOE, APOF, APOH, APOL1, APOL2, APOL3, APOM, APP, APPL1, APRT, ARCN1, ARF1, ARF3, ARF4, ARF5, ARFGAP2, ARG1, ARHGAP1, ARHGAP17, ARHGAP18, ARHGAP35, ARHGAP45, ARHGDIA, ARHGDIB, ARHGEF1, ARHGEF7, ARIH2, ARL3, ARL8A, ARPC1B, ARPC2, ARPC4, ARPC5, ASAH1, ASGR2, ASH1L, ASMTL, ASPH, ASPM, ASPN, ASPSCR1, ATG3, ATIC, ATL3, ATP1A1, ATP1A3, ATP2A1, ATP2A2, ATP2B3, ATP2B4, ATP5F1A, ATP5F1B, ATP5F1C, ATP5F1D, ATP5ME, ATP5PD, ATP5PO, ATP6AP1, ATP6AP2, ATP6V1A, ATP6V1B1, ATP6V1B2, ATP6V1E1, ATP6V1E2, ATP6V1G1, ATRX, ATXN10, AXL, AZGP1, AZU1, B2M, B3GAT3, B3GNT2, B3GNT7, B3GNT9, B4GALT1, B4GALT4, B4GAT1, BAMBI, BANF1, BAX, BCAP31, BCHE, BCL2L2, BDH2, BEND3, BGN, BID, BLMH, BLVRA, BLVRB, BMP1, BMP3, BPIFA1, BPIFB1, BPNT2, BPTF, BSG, BTBD8, BTD, BTF3, BTF3L4, BZW1, C16orf89, C17orf58, C19orf33, C1QA, C1QB, C1QBP, C1QC, C1QTNF1, C1QTNF4, C1QTNF5, C1R, C1RL, C1S, C1orf56, C2, C3, C4A, C4BPA, C4BPB, C5, C5orf47, C6, C7, C8A, C8B, C8G, C9, CAB39, CACNA1B, CACNA1D, CACYBP, CAD, CALD1, CALML3, CALML5, CALR, CALU, CAMK2B, CAMK2D, CAMK2G, CAMP, CAND1, CANX, CAP1, CAP2, CAPG, CAPN1, CAPN2, CAPNS1, CAPRIN1, CAPZA1, CAPZA2, CAPZB, CARD11, CARNS1, CASP14, CAST, CAT, CAV1, CAV2, CAVIN1, CAVIN2, CAVIN3, CBR1, CBX3, CCAR1, CCAR2, CCDC102B, CCDC116, CCDC144A, CCDC146, CCDC57, CCDC80, CCER2, CCL14, CCL16, CCL18, CCN1, CCN2, CCN5, CCS, CCT2, CCT3, CCT4, CCT5, CCT6A, CCT7, CCT8, CD109, CD14, CD151, CD163, CD163L1, CD248, CD302, CD59, CD5L, CD63, CD74, CD81, CD8A, CD9, CD99, CDC37, CDC42, CDC42BPA, CDH1, CDH2, CDK12, CDK17, CDK5RAP3, CDSN, CELF1, CELF2, CELSR2, CENPF, CENPK, CEP350, CERT1, CES2, CETP, CFAP57, CFAP69, CFB, CFD, CFH, CFHR1, CFHR2, CFHR3, CFHR4, CFHR5, CFI, CFL1, CFP, CGREF1, CHCHD3, CHD3, CHD4, CHD9, CHGA, CHGB, CHMP2A, CHMP4A, CHMP4B, CHMP5, CHMP6, CHRD, CHRDL1, CHRDL2, CHST11, CHST12, CHST14, CHST15, CILP, CILP2, CIRBP, CKAP4, CKB, CLC, CLDN1, CLEC11A, CLEC3B, CLGN, CLIC1, CLIC3, CLIC4, CLIC5, CLSTN1, CLSTN3, CLTA, CLTB, CLTC, CLTCL1, CLU, CMAS, CNBP, CNDP1, CNN1, CNN2, CNN3, CNOT1, CNOT12, CNOT7, CNPY2, COASY, COL12A1, COL14A1, COL15A1, COL16A1, COL18A1, COL1A1, COL1A2, COL2A1, COL3A1, COL4A1, COL4A2, COL5A1, COL5A2, COL6A1, COL6A2, COL6A3, COL6A5, COL6A6, COL7A1, COL8A1, COLEC10, COLEC11, COLGALT1, COMP, COPA, COPB1, COPB2, COPE, COPG1, COPG2, COPS2, COPS4, COPZ1, CORIN, CORO1A, CORO1B, CORO1C, CORO7, COTL1, CP, CPA4, CPB2, CPE, CPN1, CPN2, CPNE1, CPQ, CPSF1, CPSF6, CPVL, CPXM1, CPXM2, CPZ, CRABP2, CRB1, CRCT1, CRHBP, CRIP1, CRIP2, CRISPLD2, CRP, CRTAC1, CRTAP, CRYAB, CRYL1, CSDE1, CSE1L, CSGALNACT1, CSPG4, CST2, CST3, CST4, CST6, CSTA, CSTB, CTBP1, CTBS, CTHRC1, CTNNA1, CTNNA2, CTNNB1, CTNND1, CTSA, CTSB, CTSC, CTSD, CTSF, CTSG, CTSH, CTSK, CTSL, CTSS, CTSV, CTSZ, CTTN, CUL1, CUL3, CUL4B, CUL5, CUTA, CXCL10, CXCL12, CXCL5, CXCL6, CYB5A, CYB5B, CYB5R3, CYFIP1, CYFIP2, CYP3A4, CYRIB, CYTL1, DAG1, DARS1, DBI, DBNL, DCD, DCHS1, DCN, DCPS, DCTN1, DCTN2, DCTN3, DDB1, DDOST, DDX1, DDX17, DDX19A, DDX19B, DDX39A, DDX39B, DDX3X, DDX42, DDX5, DDX6, DEFA3, DEFA4, DEFA5, DEFA6, DEK, DES, DGKI, DHX15, DHX9, DIAPH1, DIAPH2, DIPK2B, DKK1, DKK3, DLD, DLG1, DLST, DMKN, DMP1, DMXL2, DNAH1, DNAH12, DNAH2, DNAH7, DNAJA2, DNAJB1, DNAJB11, DNAJB9, DNAJC3, DNM1L, DNM2, DNPH1, DOCK10, DOCK11, DOK2, DPP4, DPT, DPYSL2, DPYSL3, DPYSL5, DSC1, DSC2, DSC3, DSG1, DSG2, DSG3, DSG4, DSP, DST, DSTN, DUSP14, DUSP23, DVL2, DYNC1H1, DYNC1I2, DYNC1LI2, DYNC2H1, DYNLL1, ECH1, ECHDC1, ECHS1, ECM1, ECM2, ECPAS, ECRG4, EDNRB, EEF1A1, EEF1A2, EEF1B2, EEF1D, EEF1G, EEF2, EFEMP1, EFEMP2, EGF, EHD1, EHD2, EHD4, EIF1AX, EIF1AY, EIF2S1, EIF2S2, EIF2S3, EIF2S3B, EIF3A, EIF3B, EIF3C, EIF3CL, EIF3E, EIF3F, EIF3H, EIF3I, EIF3J, EIF3K, EIF3L, EIF3M, EIF4A1, EIF4A2, EIF4A3, EIF4B, EIF4E, EIF4G1, EIF4G2, EIF4G3, EIF4H, EIF5A, EIF5B, EIF6, ELANE, ELAPOR1, ELAVL1, ELL2, ELN, ELOB, EMILIN1, EMILIN2, EML4, ENG, ENO1, ENO2, ENO3, EPB41L2, EPHX1, EPHX2, EPPK1, EPRS1, EPS8L1, EPS8L2, EPX, ERH, ERLIN2, ERP29, ERP44, ESD, ESF1, ETF1, ETFB, EVPL, EWSR1, EXOC3, EXOC8, EXT2, EZR, F10, F11, F11R, F12, F13A1, F13B, F2, F5, F7, F8, F9, FABP1, FABP3, FABP4, FABP5, FABP9, FAF1, FAM114A1, FAM120A, FAM180A, FAM184B, FAM20A, FAM20C, FAM3C, FAP, FARSA, FARSB, FASN, FAT1, FBL, FBLN1, FBLN2, FBLN5, FBLN7, FBN1, FBN2, FBP1, FBXO2, FCGBP, FCGRT, FCN1, FCN2, FCN3, FCRL3, FCRL5, FERMT2, FERMT3, FETUB, FGA, FGB, FGD6, FGG, FGL2, FH, FHIP2A, FHL2, FHOD3, FIBIN, FILIP1L, FIS1, FKBP15, FKBP1A, FKBP9, FLG, FLG2, FLII, FLNA, FLNB, FLNC, FLT4, FMOD, FN1, FN3KRP, FNDC1, FOXR1, FRA10AC1, FRAS1, FRZB, FSCN1, FSIP2, FST, FSTL1, FSTL3, FTH1, FTL, FUBP1, FUBP3, FUCA2, FUS, FXR1, FYCO1, G3BP1, G6PD, GAA, GAK, GAL3ST4, GALE, GALK1, GALNT2, GANAB, GAPDH, GARRE1, GART, GAS1, GAS6, GASK1B, GBA1, GBP1, GBP2, GC, GCA, GCC2, GCG, GCN1, GDF15, GDF6, GDF7, GDI1, GDI2, GFAP, GFPT1, GFPT2, GFRA2, GFUS, GGCT, GGH, GHRL, GIMAP4, GIP, GIPC1, GJA1, GKN1, GKN2, GLA, GLB1, GLG1, GLIPR1L2, GLRX3, GLS, GLTP, GLUD1, GLUL, GM2A, GMFG, GMPPA, GMPPB, GMPR, GNAI2, GNAS, GNB1, GNB2, GNB4, GNG12, GNL1, GNPTG, GOLGA4, GOLGA6L2, GOLGA6L22, GOLGA6L6, GOLGB1, GOLIM4, GOLM1, GORASP2, GOT2, GP5, GPATCH8, GPC6, GPI, GPLD1, GPRASP3, GPS1, GPX1, GPX3, GREM1, GREM2, GRHPR, GRID1, GRN, GSDMA, GSDMD, GSDME, GSN, GSPT1, GSTK1, GSTM3, GSTM5, GSTO1, GSTP1, GUCA2A, GYG1, H1-0, H1-1, H1-10, H1-2, H1-3, H1-4, H1-5, H2AC12, H2AC14, H2AC20, H2AC21, H2AC25, H2AC6, H2AC7, H2AJ, H2AX, H2AZ1, H2AZ2, H2BC11, H2BC12, H2BC14, H2BC15, H2BC17, H2BC18, H2BC21, H2BC26, H2BC3, H2BC5, H2BC9, H3-4, H6PD, HABP2, HACD2, HADHA, HADHB, HAL, HAMP, HARS1, HBB, HCK, HCLS1, HDGF, HDLBP, HEBP1, HERC2, HEXA, HEXB, HGS, HINT1, HIP1, HIP1R, HLA-A, HLA-B, HLA-C, HLA-DRA, HLA-DRB1, HLA-DRB4, HMCN1, HMCN2, HMGA1, HMGB1, HMGB2, HMGN1, HMGN2, HMGN4, HNMT, HNRNPA0, HNRNPA1, HNRNPA1L2, HNRNPA2B1, HNRNPA3, HNRNPAB, HNRNPC, HNRNPCL1, HNRNPCL2, HNRNPCL3, HNRNPCL4, HNRNPD, HNRNPDL, HNRNPF, HNRNPH1, HNRNPH2, HNRNPH3, HNRNPK, HNRNPL, HNRNPLL, HNRNPM, HNRNPR, HNRNPU, HNRNPUL1, HNRNPUL2, HP, HP1BP3, HPCA, HPCAL1, HPR, HPX, HRC, HRG, HRNR, HS6ST1, HSD17B10, HSD17B4, HSP90AA1, HSP90AB1, HSP90B1, HSPA12A, HSPA13, HSPA1A, HSPA1B, HSPA1L, HSPA2, HSPA4, HSPA5, HSPA6, HSPA8, HSPA9, HSPB1, HSPB6, HSPD1, HSPE1, HSPG2, HTATSF1, HTRA1, HTRA3, HUWE1, HYAL1, HYDIN, HYOU1, IARS1, IDE, IDH3A, IFI16, IFI30, IFIT1B, IFT140, IGF1, IGF1R, IGF2, IGF2R, IGFALS, IGFBP1, IGFBP2, IGFBP3, IGFBP4, IGFBP5, IGFBP6, IGFBP7, IGLL1, IGLL5, IKBIP, IL12RB2, IL18, IL36G, ILF2, ILF3, ILK, IMMT, IMPDH2, INCENP, INF2, INHBA, INHBB, INHBC, INHBE, INSL3, IPO4, IPO5, IPO7, IQGAP1, ISLR, ISM1, ITGA11, ITGA2, ITGA7, ITGAM, ITGB1, ITGB2, ITGB8, ITGBL1, ITIH1, ITIH2, ITIH3, ITIH4, ITIH5, ITLN1, ITLN2, ITM2A, ITM2B, ITPA, IVD, IVL, JAG2, JCHAIN, JUP, KARS1, KAZALD1, KCTD12, KCTD16, KDM2A, KDM3A, KHDRBS1, KHSRP, KIAA0319L, KIF15, KIF5A, KIF5B, KIF5C, KLC1, KLK10, KLK14, KLK6, KLK7, KLKB1, KMT2A, KMT2C, KNG1, KNTC1, KPLCE, KPNA1, KPNA4, KPNA6, KPNB1, KPRP, KRT1, KRT10, KRT13, KRT14, KRT15, KRT16, KRT17, KRT18, KRT19, KRT2, KRT23, KRT24, KRT25, KRT26, KRT27, KRT28, KRT3, KRT4, KRT5, KRT6A, KRT6B, KRT6C, KRT7, KRT71, KRT72, KRT73, KRT74, KRT77, KRT78, KRT79, KRT8, KRT80, KRT9, KRTAP11-1, KRTAP2-1, KRTAP2-2, KRTAP2-3, KRTAP2-4, KRTAP4-3, KRTAP9-2, KRTAP9-8, KRTAP9-9, KTN1, LACRT, LAMA2, LAMA3, LAMA4, LAMA5, LAMB1, LAMB2, LAMB3, LAMC1, LAMC2, LAMP1, LAP3, LARS1, LASP1, LBP, LCAT, LCN1, LCN2, LCP1, LDHA, LDLR, LECT2, LEFTY1, LEFTY2, LEP, LFNG, LGALS1, LGALS3, LGALS3BP, LGALS4, LGALSL, LGI2, LGMN, LILRA1, LIPA, LIPC, LIPG, LMAN1, LMAN2, LMBRD2, LMNA, LMNB1, LMNB2, LNPEP, LOX, LOXL1, LOXL2, LOXL3, LOXL4, LPA, LPAR3, LPL, LPP, LRATD2, LRBA, LRG1, LRP1, LRP1B, LRP2, LRP8, LRRC15, LRRC17, LRRC47, LRRC57, LRRFIP1, LRRFIP2, LRRN4, LSP1, LSR, LTBP1, LTBP2, LTBP3, LTBP4, LTF, LUM, LXN, LY75, LY96, LYPLA1, LYPLA2, LYZ, M6PR, MACF1, MACROH2A1, MAGED2, MAGOH, MAGOHB, MALRD1, MAMDC2, MAN1A1, MAN1C1, MAN2A1, MAP1B, MAP1S, MAP2K2, MAP2K3, MAP7, MAP7D3, MAPK1, MAPK10, MAPK3, MAPK8, MAPK9, MAPRE1, MARCKS, MARCO, MASP1, MASP2, MAT1A, MAT2A, MATN2, MATR3, MB, MBL2, MCCC2, MCFD2, MCM3, MDH1, MDH2, MDK, MDN1, ME1, MECP2, MED14, MEGF6, METRN, METRNL, MFAP2, MFAP4, MFAP5, MFGE8, MFN1, MGARP, MGAT1, MGAT4B, MGAT5, MGP, MIA3, MINPP1, MLEC, MMP14, MMP19, MMP2, MMP28, MMRN1, MMRN2, MNDA, MOB1A, MOB1B, MORC1, MPO, MPST, MRC1, MRC2, MROH1, MSLN, MSN, MSR1, MST1, MT-CO2, MT1A, MTAP, MTF1, MTHFD1, MTREX, MUC2, MVP, MXRA5, MXRA7, MYCBP2, MYH1, MYH10, MYH11, MYH13, MYH14, MYH3, MYH4, MYH6, MYH7, MYH9, MYL1, MYL10, MYL11, MYL12A, MYL12B, MYL2, MYL3, MYL6, MYL6B, MYL9, MYLK, MYO10, MYO18A, MYO1C, MYO1H, MYO5A, MYOC, N4BP2, NACA, NAGK, NAGLU, NAMPT, NANS, NAP1L1, NAP1L4, NAPA, NAPRT, NARS1, NASP, NBL1, NCALD, NCAM1, NCBP1, NCCRP1, NCF1, NCKAP1, NCOA5, NDRG1, NDRG2, NDUFB10, NDUFS1, NDUFS3, NDUFV1, NECAP2, NECTIN2, NEDD8, NEFH, NEFL, NELL2, NES, NEU1, NEXN, NFKB1, NFXL1, NHERF1, NHLRC2, NIBAN1, NIBAN2, NID1, NID2, NKTR, NME2, NNMT, NOL3, NOMO1, NOMO2, NOMO3, NONO, NOP58, NOTCH2, NOTCH3, NPC2, NPEPPS, NPM1, NPNT, NPPA, NQO1, NRP2, NSD3, NSF, NSFL1C, NT5C2, NT5C3A, NUBP2, NUCB1, NUCB2, NUCKS1, NUCLEOLIN, NUDC, NUDCD1, NUDCD3, NUDT21, NUDT3, NUDT5, NUMA1, NUP214, NUP54, NUP88, NUTF2, NXN, OAF, OBSCN, OGDH, OGDHL, OGN, OIT3, OLA1, OLFML1, OLFML2A, OLFML2B, OLFML3, OMD, OPLAH, ORM1, ORM2, OSBP, OTUB1, OVGP1, OXSR1, P3H1, P4HA1, P4HA2, P4HB, PA2G4, PABPC1, PABPC3, PABPN1, PACSIN2, PAFAH1B2, PAFAH1B3, PAICS, PAIP1, PAK2, PAM, PAMR1, PAPLN, PAPSS2, PARK7, PARP2, PARVA, PATE3, PBXIP1, PCBP1, PCBP2, PCDHGB6, PCGF5, PCMT1, PCNT, PCOLCE, PCOLCE2, PCSK1N, PCSK5, PCSK7, PCSK9, PCYOX1, PDCD4, PDCD6IP, PDGFB, PDGFC, PDGFD, PDGFRL, PDIA3, PDIA4, PDIA6, PDLIM5, PDLIM7, PDS5A, PDXDC1, PEA15, PEBP4, PENK, PFKL, PFKM, PFKP, PFN1, PFN2, PGA3, PGA4, PGA5, PGAM1, PGAM2, PGD, PGK1, PGK2, PGLS, PGLYRP2, PGM1, PGM2, PGM3, PGRMC1, PHB1, PHB2, PHF20L1, PHGDH, PHPT1, PI3, PICALM, PIGR, PIK3CG, PIN1, PIP, PITPNA, PITPNB, PKDCC, PKM, PKN1, PKN2, PKP1, PKP3, PLA1A, PLA2G12A, PLA2G2A, PLA2G4A, PLA2G7, PLAT, PLCD1, PLD4, PLEC, PLEKHO2, PLG, PLIN3, PLIN4, PLOD1, PLOD3, PLP2, PLS1, PLS3, PLTP, PLXDC2, PLXNB2, PML, PMVK, PNP, PNPLA8, PODN, PODXL, POF1B, POGZ, POMGNT1, PON1, PON3, POSTN, POTEA, POTEB, POTEB3, POTEC, POTEE, POTEF, POTEH, POTEI, POTEJ, PPA1, PPBP, PPCS, PPIA, PPIB, PPIC, PPL, PPM1F, PPME1, PPP1CA, PPP1CB, PPP1CC, PPP1R7, PPP2CA, PPP2CB, PPP2R1A, PPP2R2A, PPP2R5D, PPP3CA, PPP3CB, PPP3CC, PPP4R3B, PPP6C, PRAP1, PRB3, PRDM1, PRDM10, PRDM15, PRDX1, PRDX2, PRDX3, PRDX4, PRDX5, PRDX6, PRELP, PREP, PRG2, PRG3, PRG4, PRKAA1, PRKACA, PRKAR1A, PRKAR2A, PRKCD, PRKCSH, PRKDC, PRKN, PRKX, PRL, PRMT1, PRNP, PROC, PROS1, PROZ, PRPF19, PRPS1, PRPS2, PRPSAP2, PRRC2B, PRSS1, PRSS2, PRSS23, PSAP, PSAPL1, PSMA1, PSMA2, PSMA3, PSMA4, PSMA5, PSMA6, PSMA7, PSMB1, PSMB10, PSMB2, PSMB5, PSMB6, PSMB7, PSMC1, PSMC2, PSMC3, PSMC4, PSMC5, PSMC6, PSMD1, PSMD11, PSMD12, PSMD13, PSMD2, PSMD3, PSMD4, PSMD5, PSMD6, PSME1, PSME2, PSMF1, PSMG1, PSPN, PTBP1, PTGDS, PTGES3, PTGFRN, PTGIS, PTGR1, PTMA, PTMS, PTN, PTPA, PTPN11, PTPN23, PTPN6, PTPRF, PTPRS, PTX3, PUF60, PURA, PXDN, PXN, PYCARD, PYGB, PZP, QNG1, QPCT, QSOX1, QTRT2, RAB10, RAB11A, RAB11B, RAB13, RAB14, RAB1A, RAB1B, RAB2A, RAB35, RAB3GAP2, RAB5A, RAB5C, RAB6A, RAB7A, RAB8B, RABEP1, RABGAP1, RAC1, RAC2, RAC3, RACK1, RAD23A, RAD23B, RALGAPB, RALY, RAN, RANBP2, RAP1A, RAP1B, RAP1GDS1, RARRES1, RARRES2, RARS1, RBBP4, RBBP7, RBM39, RBM6, RBM8A, RBMX, RBMXL1, RBP4, RCC1, RCN1, RCN2, RCN3, RDX, RECK, RECQL, REEP5, REG3A, RELA, RELN, RHOA, RHOB, RHOC, RHOG, RHOJ, RIC8A, RLF, RMND1, RNASE1, RNASE3, RNASE4, RNASE6, RNF144A, RNF181, RNF19B, RNF213, RNH1, RO60, ROCK2, RPA1, RPA2, RPL10, RPL10A, RPL12, RPL13, RPL13A, RPL14, RPL15, RPL17, RPL18, RPL18A, RPL19, RPL21, RPL22, RPL23, RPL23A, RPL24, RPL26, RPL26L1, RPL27, RPL28, RPL29, RPL3, RPL30, RPL31, RPL32, RPL34, RPL35, RPL35A, RPL36, RPL36A, RPL36AL, RPL37, RPL37A, RPL38, RPL4, RPL5, RPL6, RPL7, RPL7A, RPL8, RPLP0, RPLP2, RPN1, RPN2, RPS10, RPS11, RPS12, RPS13, RPS14, RPS15A, RPS16, RPS18, RPS19, RPS2, RPS20, RPS21, RPS23, RPS24, RPS25, RPS27A, RPS28, RPS3, RPS3A, RPS4X, RPS4Y2, RPS5, RPS6, RPS6KA3, RPS7, RPS8, RPS9, RPSA, RRBP1, RSU1, RTCB, RTN1, RTN3, RTN4, RUVBL1, RUVBL2, RXFP2, RYR1, RYR3, S100A10, S100A11, S100A14, S100A16, S100A2, S100A4, S100A6, S100A7, S100A8, S100A9, SAA1, SAA2, SAA4, SAE1, SAFB, SAMHD1, SAR1B, SART3, SBSN, SCARF2, SCFD1, SCG2, SCG3, SCG5, SCGB1A1, SCPEP1, SCRN1, SCUBE2, SDCBP, SDF4, SDR16C5, SDR9C7, SEC13, SEC22B, SEC23A, SEC23IP, SEC24C, SEC31A, SEC61A1, SEL1L, SEL1L2, SELENOP, SEMA3B, SEMA3C, SEMA3F, SEMA3G, SEMA4B, SEMG1, SEMG2, SEPTIN7, SEPTIN9, SERBP1, SERPINA1, SERPINA10, SERPINA11, SERPINA3, SERPINA4, SERPINA5, SERPINA6, SERPINA7, SERPINB1, SERPINB12, SERPINB2, SERPINB3, SERPINB4, SERPINB5, SERPINC1, SERPIND1, SERPINE1, SERPINE2, SERPINF1, SERPINF2, SERPING1, SERPINH1, SET, SETSIP, SF3A1, SF3B1, SF3B2, SF3B3, SFN, SFPQ, SFRP1, SFRP2, SFRP4, SFTPB, SGTA, SH3BGRL3, SH3GL1, SH3GL2, SH3GLB1, SH3GLB2, SHBG, SHROOM3, SHROOM4, SIL1, SIN3A, SKIC2, SKP1, SLC16A1, SLC25A3, SLC25A4, SLC25A5, SLC25A6, SLC28A3, SLC3A2, SLC44A3, SLC4A1AP, SLF1, SLIRP, SLIT3, SLK, SLPI, SLURP1, SMARCC2, SMOC2, SMS, SMYD5, SNCA, SND1, SNED1, SNRNP200, SNRNP70, SNRPA, SNRPD2, SNRPD3, SNRPF, SNX1, SNX12, SNX2, SNX3, SNX5, SNX6, SNX9, SOCS7, SOD2, SOD3, SORBS2, SORT1, SOS1, SP100, SPARC, SPARCL1, SPCS2, SPCS3, SPECC1, SPEF2, SPINK5, SPOCK2, SPON1, SPON2, SPP1, SPP2, SPR, SPRED1, SPRR1A, SPRR1B, SPRR2D, SPRR2E, SPRR4, SPTAN1, SPTBN1, SPTBN2, SPTBN4, SQOR, SRGAP2, SRI, SRM, SRPX, SRRM1, SRRT, SRSF1, SRSF10, SRSF2, SRSF3, SRSF4, SRSF5, SRSF6, SRSF7, SRSF9, SSC5D, SSH3, SSR3, ST13, ST3GAL1, ST3GAL5, ST6GAL1, STAB1, STARD13, STAT3, STAT5A, STAT5B, STAT6, STC2, STIP1, STK24, STK26, STOML2, STRAP, STXBP2, SUB1, SUGT1, SULF1, SULF2, SULT1A1, SULT1A2, SULT1A3, SULT1A4, SUN2, SUPT6H, SUSD5, SVEP1, SWAP70, SYNCRIP, SYNE1, SYNJ1, TAC3, TAF15, TAGLN, TAGLN2, TALDO1, TARDBP, TBC1D2B, TBCB, TBCD, TCHH, TCN2, TCP1, TDRD1, TDRD15, TENM2, TF, TFAM, TFF1, TFG, TFPI, TFPI2, TGFB1, TGFB2, TGFBI, TGFBR3, TGM1, TGM2, TGM3, TGM4, TGOLN2, THAP4, THBS1, THBS2, THBS3, THBS4, THRAP3, THSD4, THSD7A, TIA1, TIAL1, TICAM2, TIE1, TIMP1, TIMP2, TIMP3, TIMP4, TINAGL1, TIPRL, TJP1, TJP2, TKFC, TKT, TLL1, TLL2, TLN1, TLN2, TMED10, TMED2, TMED7, TMED9, TMEM232, TMEM43, TMEM59, TMF1, TMOD3, TMSB4X, TMT1A, TNC, TNFAIP2, TNFAIP6, TNFAIP8, TNFRSF11B, TNFRSF6B, TNFSF12, TNFSF13, TNNT1, TNNT2, TNNT3, TNPO1, TNPO2, TNXB, TOR1A, TOR1AIP1, TOR1B, TPD52L2, TPI1, TPM1, TPM2, TPM3, TPM4, TPP1, TPSAB1, TPSB2, TPT1, TRANK1, TRAPPC3, TRH, TRIM28, TRIM29, TRIM3, TRIM42, TRIP11, TRIP12, TRIP6, TSKU, TST, TTC39A, TTLL12, TTN, TTR, TUBA1A, TUBA1C, TUBA3E, TUBA4A, TUBA8, TUBAL3, TUBB, TUBB1, TUBB2A, TUBB2B, TUBB3, TUBB4A, TUBB4B, TUBB6, TUFM, TWF1, TWF2, TWSG1, TXN, TXNDC5, TXNL1, TYMP, U2AF1, UBA1, UBA2, UBA3, UBA5, UBA52, UBA6, UBA7, UBE2D2, UBE2D3, UBE2F, UBE2K, UBE2L3, UBE2M, UBE2N, UBE2NL, UBE2V1, UBE2V2, UBR4, UCHL3, UFC1, UFL1, UGDH, UGGT1, UGP2, UNC45A, UNC80, UPF1, UQCRB, UQCRC1, UQCRC2, UQCRH, UQCRHL, USO1, USP14, USP29, USP5, USP9X, USP9Y, UTP20, UTP3, UTRN, VAPA, VARS1, VASP, VAT1, VAT1L, VCAM1, VCAN, VCL, VCP, VDAC1, VDAC2, VDAC3, VEGFC, VEGFD, VGF, VIM, VIPAS39, VLDLR, VMO1, VPS13C, VPS13D, VPS29, VPS35, VPS4A, VPS4B, VSIG4, VTN, VWA1, VWF, WARS1, WASHC5, WDFY1, WDFY3, WDR1, WDR87, WFDC1, WFDC12, WNK1, WNT5A, WNT5B, WRN, WWC3, XAB2, XDH, XPNPEP1, XPO1, XRCC5, XRCC6, XXYLT1, YARS1, YBX1, YBX3, YKT6, YOD1, YWHAB, YWHAE, YWHAG, YWHAH, YWHAQ, YWHAZ, ZBTB6, ZC3H6, ZEB1, ZFAT, ZFHX3, ZFX, ZFYVE26, ZG16, ZMYM2, ZNF106, ZNF185, ZNF197, ZNF236, ZNF256, ZNF318, ZNF320, ZNF33B, ZNF418, ZNF428, ZNF431, ZNF462, ZNF512, ZNF525, ZNF565, ZNF600, ZNF827, ZNF839, ZNF845, ZNF85, ZYX, ZZEF1

Column: zjw516.nxml--Upstream_Regulator
Caption: values for overlap less than 0.05 and activation z-scores above 1.5 or below −1.5 (**Table III**)  Upstream regulatorsIFNGKLF4EDN1F2EGR2VCANIL27VegfRICTORTGFB1SMAD3IL4EGFRNOS2FSH
Genes (14): BRD2, EDN1, EGFR, EGR2, F2, IFNG, IL27, IL4, KLF4, NOS2, RICTOR, SMAD3, TGFB1, VCAN

Column: supp_RA117.000186_4744_1_supp_5329_xzj4bv.xlsx-HPPDB-Gene_Symbol
Caption: Supplemental Data
Genes (1232): A1BG, A2M, ABAT, ABI3BP, ABRACL, ACAA1, ACAA2, ACAN, ACAT2, ACE, ACLY, ACO1, ACP3, ACTBL2, ACTC1, ACTG1, ACTN1, ACTN4, ACTR2, ACTR3, ACY1, ADA2, ADAM8, ADAM9, ADAMDEC1, ADAMTS13, ADGRF5, ADGRL4, ADH1A, ADH1B, ADH1C, ADH4, ADH5, ADIPOQ, ADIRF, ADM, AFM, AFP, AGA, AGER, AGRN, AGT, AGXT, AHNAK, AHSG, AHSP, AIFM1, AKR1A1, AKR1B1, AKR1C3, AKR7A2, ALAD, ALB, ALCAM, ALDH16A1, ALDH1A1, ALDH2, ALDH9A1, ALDOA, ALDOB, ALDOC, ALPL, AMBP, ANG, ANGPT1, ANGPT2, ANGPTL1, ANGPTL3, ANGPTL8, ANK1, ANKRD26, ANP32A, ANPEP, ANXA1, ANXA2, ANXA3, ANXA5, AOC3, AOX1, APCS, APLP1, APLP2, APMAP, APOA1, APOA2, APOA4, APOA5, APOB, APOC1, APOC2, APOC3, APOC4, APOD, APOE, APOF, APOH, APOL1, APOL2, APOL4, APOM, APP, AR, ARFGEF3, ARG1, ARHGDIA, ARHGDIB, ARPC1B, ARPC2, ARPC3, ARPC4, ARPP19, ART3, ASGR2, ASL, ASS1, ATIC, ATP5F1A, ATP5F1B, ATP5PO, ATRN, AVIL, AXL, AZGP1, B2M, B3GNT2, BASP1, BCAN, BCHE, BDH1, BDNF, BHMT, BIN2, BIRC5, BLMH, BLVRB, BMP1, BPGM, BPIFB1, BPIFB2, BRD1, BRSK1, BST1, BTD, BTF3, BTK, C16orf89, C1QA, C1QB, C1QC, C1R, C1RL, C1S, C2, C3, C4A, C4B, C4BPA, C4BPB, C5, C6, C7, C8A, C8B, C8G, C9, C9orf40, CA1, CA2, CA3, CACNA2D1, CACNB4, CADM1, CALCA, CALCRL, CALD1, CALML5, CALR, CAMK2D, CAMP, CAP1, CAPN1, CAPN2, CAPNS1, CAPZA1, CAPZB, CARHSP1, CASP14, CAST, CAT, CAVIN2, CBS, CCDC126, CCDC25, CCDC80, CCL14, CCL15, CCL16, CCL18, CCL2, CCL21, CCL23, CCL5, CCN2, CCN5, CCT3, CCT4, CCT7, CD109, CD14, CD163, CD177, CD27, CD276, CD44, CD46, CD59, CD5L, CD80, CD9, CD93, CDA, CDC5L, CDH1, CDH13, CDH2, CDH5, CDHR2, CDHR5, CDSN, CDV3, CEACAM1, CEACAM5, CEACAM8, CENPF, CES1, CETP, CFB, CFD, CFH, CFHR1, CFHR2, CFHR3, CFHR4, CFHR5, CFI, CFL1, CFP, CHGA, CHGB, CHI3L1, CHIT1, CHL1, CHRDL1, CKB, CKM, CLEC11A, CLEC3B, CLIC1, CLIC4, CLPS, CLSTN1, CLTC, CLU, CNDP1, CNN2, CNOT1, CNPY2, CNTF, CNTN1, COL15A1, COL18A1, COL1A1, COL1A2, COL3A1, COL4A2, COL5A1, COL6A1, COL6A3, COLEC10, COLEC12, COMP, CORO1A, CORO1B, CORO1C, CP, CPB1, CPB2, CPEB3, CPN1, CPN2, CPNE3, CPS1, CR2, CRISP3, CRKL, CRP, CRTAC1, CRYAA, CRYBB1, CRYZ, CSF1, CSF1R, CSF2, CSF3, CSRP1, CSRP3, CST1, CST3, CST4, CST6, CSTA, CSTB, CTBS, CTSA, CTSB, CTSC, CTSD, CTSG, CTSH, CTSK, CTSS, CTSZ, CTTN, CUTA, CXCL10, CXCL2, CXCL5, CXCL8, CXCL9, CYB5A, CYCS, CYTL1, DAG1, DARS2, DBH, DBI, DCD, DCXR, DDAH1, DDT, DEFA1, DEFA5, DEFA6, DES, DIABLO, DKK3, DLD, DMGDH, DMKN, DMTN, DNPEP, DPEP2, DPP3, DPP4, DPYSL2, DSC1, DSC2, DSC3, DSG1, DSG2, DSP, DSTN, ECI1, ECM1, EDN1, EEF1A1, EEF2, EFEMP1, EFNB1, EFNB2, EFTUD2, EGF, EGFR, EHD1, EHD3, EIF3I, EIF4A1, EIF4A2, EIF5A, ELN, ELOB, ELP6, EMILIN2, ENG, ENO1, ENO2, ENO3, ENPEP, ENPP2, ENSA, EPB41, EPCAM, EPHA1, EPHX2, EPO, EPPK1, ERAP1, ERAP2, ERBB2, ERN1, ERP29, ERP44, ESAM, ESD, EZR, F10, F11, F12, F13A1, F13B, F2, F3, F5, F7, F8, F9, FABP1, FABP3, FABP4, FABP5, FAH, FAM3C, FAP, FASLG, FASN, FASTKD5, FBLN1, FBLN5, FBN1, FBP1, FBP2, FCGBP, FCGR2A, FCGR3A, FCGR3B, FCN1, FCN2, FCN3, FDPS, FERMT3, FETUB, FGA, FGB, FGF12, FGF20, FGF23, FGFR1, FGFR4, FGG, FGL1, FGL2, FH, FHL1, FKBP1A, FKBP3, FKBP5, FLG, FLG2, FLNA, FLNB, FLNC, FLT1, FLT3LG, FLT4, FN1, FOLR3, FSCN1, FSHB, FST, FSTL1, FSTL3, FTH1, FTL, FUCA1, FUCA2, G0S2, G6PD, GALNT2, GANAB, GAPDH, GART, GAST, GATM, GBE1, GC, GCLC, GDA, GDF15, GDI1, GDI2, GFAP, GGH, GH1, GHRL, GIP, GKN1, GLIPR2, GLO1, GLRX, GLUD1, GM2A, GNB1, GNPTG, GOLM1, GOT1, GOT2, GP1BA, GP5, GPD1, GPI, GPLD1, GPT, GPX1, GPX3, GRB2, GRHL1, GRHPR, GRN, GSN, GSR, GSS, GSTA1, GSTO1, GSTP1, GUCA2A, GUCA2B, GULP1, GZMM, H1-2, H1-4, H1-5, H2AZ1, H2BC12, H6PD, HABP2, HAGH, HBA1, HBB, HBD, HBG2, HBZ, HDGF, HEG1, HEXB, HGF, HGFAC, HINT1, HLA-A, HLA-B, HLA-C, HMGB1, HMGB2, HMGN2, HNRNPA1, HNRNPA2B1, HNRNPA3, HNRNPC, HNRNPK, HNRNPU, HNRNPUL2, HP, HP1BP3, HPCAL1, HPD, HPR, HPRT1, HPX, HRG, HRNR, HSD17B10, HSP90AA1, HSP90AB1, HSP90B1, HSPA1A, HSPA4, HSPA5, HSPA8, HSPA9, HSPB1, HSPD1, HSPE1, HSPG2, HYOU1, ICAM1, ICAM2, ICAM3, ICOSLG, IDH1, IDH3A, IFNA1, IFNAR1, IFNAR2, IFNG, IGF1, IGF1R, IGF2, IGF2R, IGFALS, IGFBP1, IGFBP2, IGFBP3, IGFBP4, IGFBP5, IGFBP6, IGFBP7, IGSF8, IL10, IL10RB, IL12A, IL12B, IL13, IL16, IL17A, IL18, IL18BP, IL18R1, IL1A, IL1B, IL1R2, IL1RAP, IL1RN, IL2, IL2RA, IL32, IL33, IL33R, IL4, IL6, IL6R, IL6ST, IL7, ILK, IMPDH2, INHBA, INHBC, INHBE, INPP5D, INS, ISOC2, ITGA2B, ITGB1, ITGB3, ITIH1, ITIH2, ITIH3, ITIH4, ITLN1, ITM2B, JCHAIN, JPT1, JUP, KDR, KIAA0319L, KIT, KITLG, KLK10, KLK11, KLK14, KLK2, KLK3, KLK6, KLKB1, KNG1, KRAS, KRT1, KRT10, KRT13, KRT14, KRT15, KRT16, KRT17, KRT18, KRT19, KRT2, KRT20, KRT3, KRT31, KRT33B, KRT36, KRT38, KRT4, KRT5, KRT72, KRT73, KRT75, KRT78, KRT8, KRT81, KRT82, KRT85, KRT9, KRTAP2-2, KRTDAP, LAIR1, LALBA, LAMA2, LAMB1, LAMB2, LAMC1, LAMP1, LAMP2, LAMTOR3, LAP3, LASP1, LBP, LCAT, LCMT2, LCN1, LCN2, LCP1, LDB3, LDHA, LDHB, LEAP2, LEP, LEPR, LGALS1, LGALS3BP, LGALSL, LIF, LIFR, LILRA3, LIMS1, LMAN2, LMNA, LMNB1, LMNB2, LOX, LOXL1, LPA, LPL, LRG1, LRP1, LSAMP, LTA4H, LTBP1, LTBP2, LTBP4, LTF, LUM, LYNX1, LYVE1, LYZ, MAN1A1, MAN2A1, MANBA, MANF, MAPRE1, MASP1, MASP2, MB, MBL2, MBP, MCAM, MCFD2, MDH1, MDH2, MDK, ME1, MEGF8, MELTF, MEP1A, MET, MFAP4, MFAP5, MGP, MIA, MIF, MINPP1, MIX23, MLXIPL, MME, MMP1, MMP13, MMP14, MMP2, MMP3, MMP7, MMP8, MMP9, MMRN1, MMRN2, MPO, MPST, MRC1, MSH6, MSMB, MSN, MST1, MT2A, MTPN, MYDGF, MYH2, MYH7, MYH9, MYL1, MYL12B, MYL3, MYL6, NACA, NAGLU, NAP1L1, NAP1L4, NAPRT, NAXE, NBL1, NCAM1, NECTIN1, NEDD8, NEGR1, NEO1, NGF, NID1, NID2, NIT2, NME1, NME2, NME3, NNMT, NOTCH2, NPC2, NPEPPS, NPM1, NPPA, NPPB, NPTXR, NQO2, NRCAM, NRGN, NRP1, NT5C3A, NTM, NTRK2, NUCB1, NUP88, NUP98, NUTF2, OGN, OIT3, OLFM1, ORM1, ORM2, OSCAR, OSM, OSMR, OTC, OXT, P4HB, PA2G4, PABPC1, PAPPA, PARK7, PARVB, PCBP1, PCBP2, PCCA, PCK2, PCMT1, PCOLCE, PCSK1N, PCSK9, PCYOX1, PDE1B, PDGFB, PDGFRA, PDIA3, PDIA4, PDIA6, PDLIM1, PDLIM3, PDLIM5, PEBP1, PEBP4, PECAM1, PEPD, PF4, PF4V1, PFN1, PGAM1, PGAM2, PGD, PGF, PGK1, PGLS, PGLYRP1, PGLYRP2, PGM1, PI16, PI3, PIGR, PIK3IP1, PIP, PISD, PKLR, PKM, PKP1, PLA2G1B, PLAT, PLAU, PLEC, PLEK, PLG, PLIN3, PLOD1, PLS3, PLTP, PLXDC2, PLXNB1, PLXNB2, PNLIP, PNP, POMC, PON1, PON3, POSTN, PPBP, PPCS, PPIA, PPIB, PPP1R9A, PRCP, PRDX1, PRDX2, PRDX3, PRDX5, PRDX6, PRELP, PREP, PRG2, PRG4, PRKCSH, PRL, PRNP, PROC, PROCR, PROS1, PROZ, PRSS1, PRSS2, PRSS23, PRTN3, PSAP, PSAT1, PSMA1, PSMA2, PSMA3, PSMA4, PSMA5, PSMA6, PSMA7, PSMB1, PSMB2, PSMB3, PSMB4, PSMB5, PSMB6, PSMB7, PSMD5, PSME1, PTGDS, PTGES3, PTGR1, PTMA, PTPA, PTPRC, PTPRF, PTPRG, PTPRJ, PTPRK, PTPRM, PTPRS, PTX3, PVR, PYGB, PYGL, PYGM, PZP, QDPR, QPRT, QSOX1, RAD23B, RAN, RANGAP1, RAP1B, RARRES2, RBP4, RECK, REG1A, REG3A, RELCH, REN, RETN, RHOC, RIDA, RNASE1, RNASE2, RNASE4, RNASE6, RNASET2, RNH1, RPL11, RPL12, RPL22, RPL5, RPL7A, RPS10, RPS12, RPS14, RPS18, RPS19, RPS2, RPS20, RPS23, RPS25, RPS28, RPS3, RPS5, RPSA, RSU1, S100A1, S100A10, S100A11, S100A12, S100A4, S100A6, S100A7, S100A8, S100A9, S100B, S100P, SAA1, SAA2, SAA4, SAMSN1, SARNP, SBSN, SCG2, SCG3, SCG5, SCGB1A1, SCP2, SDC1, SDF4, SECTM1, SELE, SELENBP1, SELENOP, SELL, SELP, SEMG1, SEMG2, SERBP1, SERPINA1, SERPINA10, SERPINA11, SERPINA3, SERPINA4, SERPINA5, SERPINA6, SERPINA7, SERPINB1, SERPINB3, SERPINB4, SERPINB6, SERPINB8, SERPINC1, SERPIND1, SERPINE1, SERPINF1, SERPINF2, SERPING1, SERPINH1, SFN, SH3BGRL, SH3BGRL2, SH3BGRL3, SHBG, SHMT1, SIGLEC14, SIRPA, SLC38A10, SLC3A2, SLC4A1, SLPI, SLURP1, SMR3B, SNCA, SOD1, SOD2, SOD3, SORD, SPARC, SPARCL1, SPINK1, SPINK5, SPINK7, SPINT1, SPINT2, SPP1, SPP2, SPTA1, SPTB, SPTBN1, SST, STATH, STIP1, STMN1, STOM, STX7, STXBP2, SUCLG1, SUMO3, SVEP1, SYMPK, TAGLN2, TALDO1, TARS1, TBCA, TEK, TF, TFF1, TFF2, TFF3, TFPI, TFRC, TG, TGFA, TGFB1, TGFBI, TGFBR2, TGFBR3, TGM3, THBS1, THBS2, THBS4, THOP1, THPO, THY1, TIMP1, TIMP2, TK1, TKFC, TKT, TLN1, TMEM223, TMPO, TMSB10, TMSB4X, TNC, TNF, TNFRSF10C, TNFRSF11B, TNFRSF1A, TNFRSF1B, TNFRSF4, TNFRSF8, TNFSF13B, TNNC1, TNNI3, TNNT2, TNXB, TP73, TPI1, TPM1, TPM2, TPM3, TPM4, TPP1, TPPP3, TPT1, TRAP1, TREM1, TSR2, TTN, TTR, TUBA1C, TUBA4A, TUBB1, TUBB3, TUBB8, TWF2, TXN, TXNDC12, TXNDC5, TXNRD1, TXNRD2, UBA1, UBE2D3, UBE2L3, UBE2N, UCHL1, UGGT1, UGP2, UMOD, UNC13D, UNC45A, UPB1, URB2, UROC1, UROD, USP14, UTRN, VASN, VASP, VCAM1, VCAN, VCL, VCP, VDAC1, VEGFA, VEGFD, VGF, VIM, VNN1, VSIG4, VSTM2A, VTN, VWF, WARS1, WDR1, WFDC2, YBX1, YWHAB, YWHAE, YWHAG, YWHAH, YWHAQ, YWHAZ, ZC3H11A, ZC3H8, ZNF671, ZYX
